Gene lists read by software from the paper's tables and supplementary files (Rummagene). Names were converted to human gene symbols, whatever the organism studied; row order is not kept.

Genes (469): ABCG2, ABHD17C, ABLIM3, ACKR3, ADAMTS5, ADAMTS8, ADGRG2, ADNP, ADRB2, AK7, AKR1B1, AKR1C4, ALDH3A1, ALDOC, ALPG, ALPI, AMIGO2, AMOTL2, AMTN, ANGPTL4, ANKRD1, ANKRD37, ANKZF1, ANO2, ANOS1, ANPEP, ANTXR1, ANTXR2, ANXA3, AOC2, AOX1, APEX1, AREG, ARF4, ARF6, ARFGAP3, ARHGAP33, ARHGEF37, ARID5B, ATP5MF-PTCD1, AXIN2, B3GNT9, BAHCC1, BCL2L1, BCL2L15, BHLHE41, BIRC3, BIRC7, BNIP3, C11orf96, C14orf132, C1S, C3orf18, C5AR2, CA9, CAMSAP3, CAPN5, CARD16, CASZ1, CCL26, CCN1, CCN2, CCR10, CD276, CD55, CD68, CDH2, CDKN1A, CDKN2B, CDRT4, CEBPA, CEMIP, CFAP45, CGA, CGB8, CGN, CHPF2, CHST11, CHST13, CLCF1, CLDN1, CLDN12, CLDN4, CLEC2B, CLMP, CLPSL2, CLU, COL12A1, COL15A1, COL17A1, COL4A1, COL4A6, COL7A1, COL9A3, COQ8A, CPA4, CPM, CPZ, CRB3, CREG2, CREM, CRISPLD2, CRLF2, CRLS1, CSF1, CSGALNACT1, CST2, CTSD, CXCL2, CXCL8, CYP26B1, CYSRT1, DAAM1, DBP, DCBLD2, DDN, DEPTOR, DHRS2, DMD, DNAAF19, DNAAF3, DNAJB1, DNAJB9, DNAJC22, DNAJC8, DNER, DRGX, DSC2, DSC3, DTX4, DUSP1, DUSP4, DUSP5, EBI3, ECM1, EDN2, EFEMP1, EFNA3, EGLN3, EGR1, ELK3, EMP1, ENO2, ENTPD2, ENTPD8, EPAS1, EPDR1, EPHA2, EPS8L3, ERBB3, ESPN, ETV5, EXTL3, F2RL2, FAM222A, FBLN2, FBN1, FBN2, FGF2, FGFBP3, FN1, FOLR1, FOSL1, FOXO6, FRMD3, FRMD6, FSTL3, FYTTD1, GAST, GBP3, GCOM1, GDF15, GJB5, GJC2, GKN1, GLTPD2, GOLGA6L7, GPNMB, GPR135, GPRC5A, GRAMD1B, GRB14, GUCY1A2, H1-10, H1-3, H1-4, H2AC12, H2BC21, H2BC26, H4C16, H4C2, HAS2, HBEGF, HERC5, HES7, HEY2, HFE, HHAT, HILPDA, HK2, HOXA1, HOXA3, HSPA5, HSPA6, HSPA8, HTR1D, ICAM1, ID1, IER3, IFI27L2, IFI44, IFIH1, IFIT1, IFIT2, IFIT3, IGFBP1, IGFBP7, IGFN1, IL11, IL17REL, IL1A, IL1B, IL3RA, IL6, IL7R, INSIG1, INSL4, IRX3, ISG15, ITGA1, ITGA2, ITGA2B, ITGB1, ITGB8, ITPRIP, JUNB, KCNH5, KCNJ12, KCNJ14, KCTD20, KHNYN, KLRG2, KRCC1, KRT34, KRT7, KRT80, KRT81, KRTAP21-2, LAMA1, LBH, LGALS3BP, LGALS9B, LGR6, LIMCH1, LMO1, LOC127933115, LOC128092247, LOC128125822, LPIN1, LRIG1, LRRC26, LRRC8D, LUZP2, LYPD3, LYPD6, MAB21L3, MAFA, MAFB, MAFF, MAFK, MAGEB6, MAP1A, MAP1LC3A, MATN3, MCTP1, MEOX1, MMP1, MPP7, MRPL49, MT2A, MT4, MYEOV, MYO1A, MYPN, MYZAP, NAB2, NCEH1, NCF2, NDRG1, NDST1, NECAB2, NECTIN4, NEDD9, NEGR1, NFE2L3, NFIX, NFYA, NHS, NID2, NKX3-2, NOG, NOTUM, NPAS2, NPW, NREP, NRP2, NT5E, NTN4, NUDT18, NUDT7, NXNL2, OASL, ODAD3, OLR1, OSBP2, OSGIN1, P2RY2, PAIP2B, PAPSS2, PCK1, PCP4, PDE2A, PDP1, PDZD2, PGF, PHLDB2, PIK3R3, PITPNC1, PKP2, PKP3, PLA1A, PLAC8, PLCXD2, PLEK2, PLEKHG1, PLK2, PMCH, PMEPA1, PNMA2, PORCN, PPFIA4, PPP1R3G, PRKCE, PRSS23, PRSS56, PTGES, RAB36, RAPGEF3, RBAK, RBM43, RBP4, RCOR2, RELB, RFX3, RHOBTB1, RIGI, RIMS3, RNF150, ROR1, RSPO3, RYR2, SAP30, SAT1, SCIN, SDC4, SELENOP, SEMA3A, SEMA3F, SEMA5A, SERINC2, SERPINE1, SERPINE2, SETDB2, SH2D1B, SH3RF3, SHISA2, SLC20A1, SLC26A2, SLC29A4, SLC2A4, SLC38A12, SLC71A1, SLC7A11, SLC7A2, SLCO2A1, SNURF, SPANXB1, SPINK1, SPINK5, SPINK6, SPOCK1, SPRY4, SREBF1, ST14, ST6GALNAC2, STK4, STMN3, STOX2, TAF13, TAS1R3, TCIM, TCN1, TENT5C, TESK2, TEX22, TFPI2, TFRC, TGFA, TGM2, THBD, THSD4, TIGD4, TINAGL1, TLL1, TLR6, TM4SF1, TMC7, TMEM107, TMEM156, TMEM250, TMEM255B, TMEM47, TMEM52, TMEM59L, TMTC1, TNC, TNFAIP3, TNFAIP6, TNFRSF12A, TNFRSF21, TNFSF15, TNS2, TNS4, TPCN2, TRAF1, TRAF4, TSPAN8, TTC12, UBASH3B, UCN, UCN2, ULBP2, UNC13A, UPK3B, URGCP-MRPS24, USH1C, VASN, VAV3, VCX2, VCX3A, VCX3B, VEGFC, VGF, VGLL3, VIT, VSIR, VTN, WFDC1, WNT5A, XDH, YY2, ZBED6, ZBTB38, ZC3HAV1, ZHX1, ZMAT3, ZNF324B, ZNF513, ZNF589
Column: 41598_2025_5435_MOESM9_ESM.xls-all_counts_HR_vs_H0_edgeR_diffe-gene_id

Genes (465): ABCG2, ABHD17C, ABLIM3, ACKR3, ADAMTS5, ADAMTS8, ADGRG2, ADNP, ADRB2, AK7, AKR1B1, AKR1C4, ALDH3A1, ALDOC, ALPG, ALPI, AMIGO2, AMOTL2, AMTN, ANGPTL4, ANKRD1, ANKRD37, ANKZF1, ANO2, ANOS1, ANPEP, ANTXR1, ANTXR2, ANXA3, AOC2, AOX1, APEX1, AREG, ARF4, ARF6, ARFGAP3, ARHGAP33, ARHGEF37, ARID5B, ATP5MF-PTCD1, AXIN2, B3GNT9, BAHCC1, BCL2L1, BCL2L15, BHLHE41, BIRC3, BIRC7, BNIP3, C11orf96, C14orf132, C1S, C3orf18, C5AR2, CA9, CAMSAP3, CAPN5, CARD16, CASZ1, CCL26, CCN1, CCN2, CCR10, CD276, CD55, CD68, CDH2, CDKN1A, CDKN2B, CDRT4, CEBPA, CEMIP, CFAP45, CGA, CGB8, CGN, CHPF2, CHST11, CHST13, CLCF1, CLDN1, CLDN12, CLDN4, CLEC2B, CLMP, CLPSL2, CLU, COL12A1, COL15A1, COL17A1, COL4A1, COL4A6, COL7A1, COL9A3, COQ8A, CPA4, CPM, CPZ, CRB3, CREG2, CREM, CRISPLD2, CRLF2, CRLS1, CSF1, CSGALNACT1, CST2, CTSD, CXCL2, CXCL8, CYP26B1, CYSRT1, DAAM1, DBP, DCBLD2, DDN, DEPTOR, DHRS2, DMD, DNAAF19, DNAAF3, DNAJB1, DNAJB9, DNAJC22, DNAJC8, DNER, DRGX, DSC2, DSC3, DTX4, DUSP1, DUSP4, DUSP5, EBI3, ECM1, EDN2, EFEMP1, EFNA3, EGLN3, EGR1, ELK3, EMP1, ENO2, ENTPD2, ENTPD8, EPAS1, EPDR1, EPHA2, EPS8L3, ERBB3, ESPN, ETV5, EXTL3, F2RL2, FAM222A, FBLN2, FBN1, FBN2, FGF2, FGFBP3, FN1, FOLR1, FOSL1, FOXO6, FRMD3, FRMD6, FSTL3, FYTTD1, GAST, GBP3, GCOM1, GDF15, GJB5, GJC2, GKN1, GLTPD2, GOLGA6L7, GPNMB, GPR135, GPRC5A, GRAMD1B, GRB14, GUCY1A2, H1-10, H1-3, H1-4, H2AC12, H2BC21, H2BC26, H4C2, HAS2, HBEGF, HERC5, HES7, HEY2, HFE, HHAT, HILPDA, HK2, HOXA1, HOXA3, HSPA5, HSPA6, HSPA8, HTR1D, ICAM1, ID1, IER3, IFI27L2, IFI44, IFIH1, IFIT1, IFIT2, IFIT3, IGFBP1, IGFBP7, IGFN1, IL11, IL17REL, IL1A, IL1B, IL3RA, IL6, IL7R, INSIG1, INSL4, IRX3, ISG15, ITGA1, ITGA2, ITGA2B, ITGB1, ITGB8, ITPRIP, JUNB, KCNH5, KCNJ12, KCNJ14, KCTD20, KHNYN, KLRG2, KRCC1, KRT34, KRT7, KRT80, KRT81, KRTAP21-2, LAMA1, LBH, LGALS3BP, LGALS9B, LGR6, LIMCH1, LMO1, LPIN1, LRIG1, LRRC26, LRRC8D, LUZP2, LYPD3, LYPD6, MAB21L3, MAFA, MAFB, MAFF, MAFK, MAGEB6, MAP1A, MAP1LC3A, MATN3, MCTP1, MEOX1, MMP1, MPP7, MRPL49, MT2A, MT4, MYEOV, MYO1A, MYPN, MYZAP, NAB2, NCEH1, NCF2, NDRG1, NDST1, NECAB2, NECTIN4, NEDD9, NEGR1, NFE2L3, NFIX, NFYA, NHS, NID2, NKX3-2, NOG, NOTUM, NPAS2, NPW, NREP, NRP2, NT5E, NTN4, NUDT18, NUDT7, NXNL2, OASL, ODAD3, OLR1, OSBP2, OSGIN1, P2RY2, PAIP2B, PAPSS2, PCK1, PCP4, PDE2A, PDP1, PDZD2, PGF, PHLDB2, PIK3R3, PITPNC1, PKP2, PKP3, PLA1A, PLAC8, PLCXD2, PLEK2, PLEKHG1, PLK2, PMCH, PMEPA1, PNMA2, PORCN, PPFIA4, PPP1R3G, PRKCE, PRSS23, PRSS56, PTGES, RAB36, RAPGEF3, RBAK, RBM43, RBP4, RCOR2, RELB, RFX3, RHOBTB1, RIGI, RIMS3, RNF150, ROR1, RSPO3, RYR2, SAP30, SAT1, SCIN, SDC4, SELENOP, SEMA3A, SEMA3F, SEMA5A, SERINC2, SERPINE1, SERPINE2, SETDB2, SH2D1B, SH3RF3, SHISA2, SLC20A1, SLC26A2, SLC29A4, SLC2A4, SLC38A12, SLC71A1, SLC7A11, SLC7A2, SLCO2A1, SNURF, SPANXB1, SPINK1, SPINK5, SPINK6, SPOCK1, SPRY4, SREBF1, ST14, ST6GALNAC2, STK4, STMN3, STOX2, TAF13, TAS1R3, TCIM, TCN1, TENT5C, TESK2, TEX22, TFPI2, TFRC, TGFA, TGM2, THBD, THSD4, TIGD4, TINAGL1, TLL1, TLR6, TM4SF1, TMC7, TMEM107, TMEM156, TMEM250, TMEM255B, TMEM47, TMEM52, TMEM59L, TMTC1, TNC, TNFAIP3, TNFAIP6, TNFRSF12A, TNFRSF21, TNFSF15, TNS2, TNS4, TPCN2, TRAF1, TRAF4, TSPAN8, TTC12, UBASH3B, UCN, UCN2, ULBP2, UNC13A, UPK3B, URGCP-MRPS24, USH1C, VASN, VAV3, VCX2, VCX3A, VCX3B, VEGFC, VGF, VGLL3, VIT, VSIR, VTN, WFDC1, WNT5A, XDH, YY2, ZBED6, ZBTB38, ZC3HAV1, ZHX1, ZMAT3, ZNF324B, ZNF513, ZNF589
Column: 41598_2025_5435_MOESM9_ESM.xls-all_counts_HR_vs_H0_edgeR_diffe-gene_name

Genes (610): A4GALT, AADAC, ABCA1, ABCA2, ABCA3, ABCC3, ABCC9, ABCG1, ACBD5, ACTB, ACTC1, ACTG1, ADAMTS1, ADAMTSL3, ADAMTSL4, ADARB2, ADCY7, ADGRG3, ADRB2, ADSS1, AJM1, ALDH6A1, ALDOC, ALPI, ALPL, AMDHD1, ANG, ANGPTL4, ANKRD1, ANKRD37, ANKRD9, ANKZF1, AP3S2, APOBEC3B, APOLD1, AQP3, ARHGAP18, ARHGEF37, ARK2C, ARL14, ARNT2, ARPIN-AP3S2, ARRDC3, ASPHD1, ASS1, ATOH8, ATP6V1B1, B3GNT3, BACE2, BBX, BEGAIN, BIRC3, BIRC7, BIVM-ERCC5, BMERB1, BMP8B, BNC1, BNIP3, BNIP3L, C11orf86, C12orf57, C1QL1, C1RL, C1orf115, C1orf116, C4BPB, C6orf141, CA2, CA5B, CA9, CACNB1, CAMK1D, CAMKK1, CAPS, CASP14, CASP9, CBX7, CCDC137, CCDC194, CCL2, CCN1, CCN2, CCN3, CCN5, CCND1, CCPG1, CCR3, CD177, CD22, CD44, CDCP1, CDK18, CDKN1C, CDKN2AIP, CDYL2, CEACAM19, CELSR2, CEMIP, CES1, CFAP45, CFD, CHRD, CHST13, CIMAP1B, CLDN7, CLEC11A, CLGN, CLMP, CMKLR2, CMPK2, COBL, COL15A1, COL4A1, COL4A2, COL4A4, COL4A5, COL9A3, CORO2A, COTL1, CPA4, CPE, CPM, CPS1, CREG2, CRIP1, CRIP2, CRTAC1, CSAG1, CSF2, CSH2, CSPG4, CTAG2, CXCL1, CXCL3, CXCL8, CXXC5, CYP1A1, CYP39A1, DAW1, DDIT4, DDIT4L, DDX60, DENND10, DENND3, DHRS2, DHRS3, DHTKD1, DIO2, DKK1, DLX2, DNAH11, DPF1, DRC8, DUSP4, DUSP5, DUSP9, ECHDC3, ECI2, ECM2, EDN2, EEIG2, EFNA1, EFNA3, EGFL7, EGR1, ELF3, EMP3, ENC1, ENO2, EPB41, EPB41L1, EPHB6, EPS8L3, ERCC6L, ERF, ESAM, ESM1, ESPN, ETV7, FA2H, FABP5, FADS1, FAM110C, FBLL1, FBLN1, FBN2, FGF2, FGF21, FHL1, FKBP10, FLYWCH2, FN1, FOS, FOSL1, FOXM1, FOXN1, FRMD6, FSTL4, FZD10, G0S2, GADD45A, GAGE12G, GAGE12H, GAGE2A, GAL, GALM, GALNT9, GAMT, GBX2, GCHFR, GCOM1, GFPT2, GIPC3, GJA5, GJB2, GLIPR1, GLP2R, GMPR, GNAO1, GNG11, GOLGA8A, GPR146, GPR153, GPRIN2, GRTP1, GSTM1, GUCY1A2, H1-2, H1-6, H2AC13, H2AC15, H2AC18, H2AC19, H2AC8, H2BC11, H2BC12, H2BC12L, H2BC21, H2BC26, H2BC4, H2BC5, H2BC7, H2BC8, H2BC9, H3C10, H3C15, H3C8, H4C4, H4C8, HAS2, HBE1, HES7, HFE, HIBADH, HILPDA, HLA-DRB5, HOXA13, HOXC11, HOXC4, HSD11B2, HSPA6, HSPA8, HSPB7, HYAL1, IDH1, IER2, IFI35, IFI6, IFIT1, IFNL1, IFT70A, IGSF23, IGSF3, IL11, IL13RA2, IL20, IL24, IL6R, IL7R, INAVA, INHA, INHBA, INHBB, INHBE, INSIG1, INSYN2B, IPO4, IRF1, IRF7, IRX5, ISG15, ISY1-RAB43, ITGA2, ITGB4, IVL, JPH2, KCNK15, KCNQ1, KCTD2, KIZ, KLF2, KLF9, KLHL13, KNDC1, KRT34, LAMA1, LAMA4, LAMC2, LAMP3, LGALS9B, LGR4, LHPP, LIF, LOC122539214, LOC124900467, LOC128031837, LOC128092246, LOX, LPL, LRFN1, LRP1, LRRC26, LRRC75A, LTBP1, LURAP1L, LY6D, LYAR, MAFB, MAG, MAGEA1, MAGEA12, MAGEA6, MAOB, MAP7D2, MARCHF4, MB, MBOAT1, MCF2L, MCTP1, ME3, MEGF6, MEGF9, MLXIPL, MMP1, MMP10, MMP17, MMP3, MOB3B, MSI2, MSLN, MT1E, MUC1, MUCL1, MX1, MX2, MXI1, MYO15B, MYO1B, MYO5C, NAP1L5, NCF2, NDRG1, NEFH, NEFL, NEURL1B, NFIL3, NGEF, NIBAN1, NKX1-2, NOCT, NOTCH3, NOTUM, NOXA1, NPNT, NPR1, NR4A3, NRARP, NRG1, NRTN, NTSR1, NUDT11, NUDT18, NYAP2, OAS2, ODC1, OLFML2A, ONECUT2, OPLAH, OPN3, OR2B6, OR51B4, OR51B5, P2RY11, P4HA3, PAGE1, PAPPA, PARD3B, PARP12, PARP14, PASD1, PATJ, PBX1, PC, PCED1B, PCP2, PCSK9, PDE1A, PDE3A, PDE8B, PDGFB, PDK1, PDK4, PECR, PFKFB3, PFKFB4, PHLDA1, PI3, PID1, PIK3C2B, PIP5KL1, PIR, PKN3, PLAAT2, PLAC1, PLCL2, PLCXD2, PLD6, PLEKHH1, PLPP3, PLXND1, PNLIPRP3, POFUT4, POU6F1, PPARA, PPARGC1A, PPFIA4, PPM1E, PPP1R3C, PPP1R3G, PRDM2, PRR5L, PRSS23, PSCA, PSG2, PSG5, PSMB9, PTGS1, PTGS2, PTK6, PTP4A1, PTPRH, PTPRM, PURA, PXDC1, PXDN, RAB14, RAB42, RAC3, RASA3, RASD1, RBMS2, RHCG, RHOBTB1, RHOV, RIMKLA, RNASE4, RND3, RNF182, ROR2, RORC, RSAD2, RSPO3, RTL10, RTP3, S100A2, SAMD11, SAMD9L, SCAMP1, SCARA5, SCD, SCG5, SCNN1A, SDHAF4, SELENBP1, SERPINB2, SERPINB3, SERPINB4, SERPINE1, SERPINE2, SGPP2, SH2D5, SH3RF3, SIRPA, SKAP1, SLC12A3, SLC16A9, SLC22A3, SLC25A23, SLC25A27, SLC27A2, SLC29A2, SLC2A10, SLC39A1, SLC43A1, SLC51B, SLC7A2, SLC9B2, SLCO2A1, SLFN5, SMAD9, SMIM14, SNAI2, SNED1, SNRPN, SNTB1, SORCS2, SORT1, SOWAHD, SPA17, SPINK5, SPIRE2, SPON2, SPSB2, SPTSSA, SQSTM1, SSBP3, ST14, ST6GALNAC2, STEAP1, STEAP4, STK4, STX1B, SYNC, SYNGR1, SYNPO, SYT12, SZRD1, TBCEL, TBX1, TBXA2R, TCIM, TENT5A, TGFBR1, TGFBR3, TIFA, TIMP1, TINCR, TJP3, TLE2, TM4SF1, TM4SF19, TMEM107, TMEM140, TMEM158, TMEM170B, TMEM225B, TMEM33, TMEM47, TMEM74B, TMOD2, TMPRSS3, TNC, TNFAIP6, TNFRSF21, TNFRSF9, TNFSF10, TOMM6, TRANK1, TRAPPC6A, TRIM34, TRIP12, TSPAN31, TTYH3, TUBB2A, TUBB3, TUSC3, TXNIP, TYMP, UBA7, UBC, UCN, UGT1A4, UNC5B, UPP1, UQCC5, URGCP-MRPS24, USH1C, USP18, VEGFC, VMAC, VSIG10, VTN, VWA5A, WARS1, WNT10B, WNT6, XAF1, XDH, ZBTB42, ZFP62, ZKSCAN1, ZNF114, ZNF324B, ZNF341, ZNF395, ZNF627, ZNF695, ZNF697, ZNF841, ZNFX1
Column: 41598_2025_5435_MOESM9_ESM.xls-all_counts_SR_vs_S0_edgeR_diffe-gene_id

Genes (607): A4GALT, AADAC, ABCA1, ABCA2, ABCA3, ABCC3, ABCC9, ABCG1, ACBD5, ACTB, ACTC1, ACTG1, ADAMTS1, ADAMTSL3, ADAMTSL4, ADARB2, ADCY7, ADGRG3, ADRB2, ADSS1, AJM1, ALDH6A1, ALDOC, ALPI, ALPL, AMDHD1, ANG, ANGPTL4, ANKRD1, ANKRD37, ANKRD9, ANKZF1, AP3S2, APOBEC3B, APOLD1, AQP3, ARHGAP18, ARHGEF37, ARK2C, ARL14, ARNT2, ARPIN-AP3S2, ARRDC3, ASPHD1, ASS1, ATOH8, ATP6V1B1, B3GNT3, BACE2, BBX, BEGAIN, BIRC3, BIRC7, BIVM-ERCC5, BMERB1, BMP8B, BNC1, BNIP3, BNIP3L, C11orf86, C12orf57, C1QL1, C1RL, C1orf115, C1orf116, C4BPB, C6orf141, CA2, CA5B, CA9, CACNB1, CAMK1D, CAMKK1, CAPS, CASP14, CASP9, CBX7, CCDC137, CCDC194, CCL2, CCN1, CCN2, CCN3, CCN5, CCND1, CCPG1, CCR3, CD177, CD22, CD44, CDCP1, CDK18, CDKN1C, CDKN2AIP, CDYL2, CEACAM19, CELSR2, CEMIP, CES1, CFAP45, CFD, CHRD, CHST13, CIMAP1B, CLDN7, CLEC11A, CLGN, CLMP, CMKLR2, CMPK2, COBL, COL15A1, COL4A1, COL4A2, COL4A4, COL4A5, COL9A3, CORO2A, COTL1, CPA4, CPE, CPM, CPS1, CREG2, CRIP1, CRIP2, CRTAC1, CSAG1, CSF2, CSH2, CSPG4, CTAG2, CXCL1, CXCL3, CXCL8, CXXC5, CYP1A1, CYP39A1, DAW1, DDIT4, DDIT4L, DDX60, DENND10, DENND3, DHRS2, DHRS3, DHTKD1, DIO2, DKK1, DLX2, DNAH11, DPF1, DRC8, DUSP4, DUSP5, DUSP9, ECHDC3, ECI2, ECM2, EDN2, EEIG2, EFNA1, EFNA3, EGFL7, EGR1, ELF3, EMP3, ENC1, ENO2, EPB41, EPB41L1, EPHB6, EPS8L3, ERCC6L, ERF, ESAM, ESM1, ESPN, ETV7, FA2H, FABP5, FADS1, FAM110C, FBLL1, FBLN1, FBN2, FGF2, FGF21, FHL1, FKBP10, FLYWCH2, FN1, FOS, FOSL1, FOXM1, FOXN1, FRMD6, FSTL4, FZD10, G0S2, GADD45A, GAGE12G, GAGE12H, GAGE2A, GAL, GALM, GALNT9, GAMT, GBX2, GCHFR, GCOM1, GFPT2, GIPC3, GJA5, GJB2, GLIPR1, GLP2R, GMPR, GNAO1, GNG11, GOLGA8A, GPR146, GPR153, GPRIN2, GRTP1, GSTM1, GUCY1A2, H1-2, H1-6, H2AC13, H2AC15, H2AC18, H2AC19, H2AC8, H2BC11, H2BC12, H2BC12L, H2BC21, H2BC26, H2BC4, H2BC5, H2BC7, H2BC8, H2BC9, H3C10, H3C15, H3C8, H4C4, H4C8, HAS2, HBE1, HES7, HFE, HIBADH, HILPDA, HLA-DRB5, HOXA13, HOXC11, HOXC4, HSD11B2, HSPA6, HSPA8, HSPB7, HYAL1, IDH1, IER2, IFI35, IFI6, IFIT1, IFNL1, IFT70A, IGSF23, IGSF3, IL11, IL13RA2, IL20, IL24, IL6R, IL7R, INAVA, INHA, INHBA, INHBB, INHBE, INSIG1, INSYN2B, IPO4, IRF1, IRF7, IRX5, ISG15, ISY1-RAB43, ITGA2, ITGB4, IVL, JPH2, KCNK15, KCNQ1, KCTD2, KIZ, KLF2, KLF9, KLHL13, KNDC1, KRT34, LAMA1, LAMA4, LAMC2, LAMP3, LGALS9B, LGR4, LHPP, LIF, LOX, LPL, LRFN1, LRP1, LRRC26, LRRC75A, LTBP1, LURAP1L, LY6D, LYAR, MAFB, MAG, MAGEA1, MAGEA12, MAGEA6, MAOB, MAP7D2, MARCHF4, MB, MBOAT1, MCF2L, MCTP1, ME3, MEGF6, MEGF9, MLXIPL, MMP1, MMP10, MMP17, MMP3, MOB3B, MSI2, MSLN, MT1E, MUC1, MUCL1, MX1, MX2, MXI1, MYO15B, MYO1B, MYO5C, NAP1L5, NBL1, NCF2, NDRG1, NEFH, NEFL, NEURL1B, NFIL3, NGEF, NIBAN1, NKX1-2, NOCT, NOTCH3, NOTUM, NOXA1, NPNT, NPR1, NR4A3, NRARP, NRG1, NRTN, NTSR1, NUDT11, NUDT18, NYAP2, OAS2, ODC1, OLFML2A, ONECUT2, OPLAH, OPN3, OR2B6, OR51B4, OR51B5, P2RY11, P4HA3, PAGE1, PAPPA, PARD3B, PARP12, PARP14, PASD1, PATJ, PBX1, PC, PCED1B, PCP2, PCSK9, PDE1A, PDE3A, PDE8B, PDGFB, PDK1, PDK4, PECR, PFKFB3, PFKFB4, PHLDA1, PI3, PID1, PIK3C2B, PIP5KL1, PIR, PKN3, PLAAT2, PLAC1, PLCL2, PLCXD2, PLD6, PLEKHH1, PLPP3, PLXND1, PNLIPRP3, POFUT4, POU6F1, PPARA, PPARGC1A, PPFIA4, PPM1E, PPP1R3C, PPP1R3G, PRDM2, PRR5L, PRSS23, PSCA, PSG2, PSG5, PSMB9, PTGS1, PTGS2, PTK6, PTP4A1, PTPRH, PTPRM, PURA, PXDC1, PXDN, RAB14, RAB42, RAC3, RASA3, RASD1, RBMS2, RHCG, RHOBTB1, RHOV, RIMKLA, RNASE4, RND3, RNF182, ROR2, RORC, RSAD2, RSPO3, RTL10, RTP3, S100A2, SAMD11, SAMD9L, SCAMP1, SCARA5, SCD, SCG5, SCNN1A, SDHAF4, SELENBP1, SERPINB2, SERPINB3, SERPINB4, SERPINE1, SERPINE2, SGPP2, SH2D5, SH3RF3, SIRPA, SKAP1, SLC12A3, SLC16A9, SLC22A3, SLC25A23, SLC25A27, SLC27A2, SLC29A2, SLC2A10, SLC39A1, SLC43A1, SLC51B, SLC7A2, SLC9B2, SLCO2A1, SLFN5, SMAD9, SMIM14, SNAI2, SNED1, SNRPN, SNTB1, SORCS2, SORT1, SOWAHD, SPA17, SPINK5, SPIRE2, SPON2, SPSB2, SPTSSA, SQSTM1, SSBP3, ST14, ST6GALNAC2, STEAP1, STEAP4, STK4, STX1B, SYNC, SYNGR1, SYNPO, SYT12, SZRD1, TBCEL, TBX1, TBXA2R, TCIM, TENT5A, TGFBR1, TGFBR3, TIFA, TIMP1, TINCR, TJP3, TLE2, TM4SF1, TM4SF19, TMEM107, TMEM140, TMEM158, TMEM170B, TMEM225B, TMEM33, TMEM47, TMEM74B, TMOD2, TMPRSS3, TNC, TNFAIP6, TNFRSF21, TNFRSF9, TNFSF10, TOMM6, TRANK1, TRAPPC6A, TRIM34, TRIP12, TSPAN31, TTYH3, TUBB2A, TUBB3, TUSC3, TXNIP, TYMP, UBA7, UBC, UCN, UGT1A4, UNC5B, UPP1, UQCC5, URGCP-MRPS24, USH1C, USP18, VEGFC, VMAC, VSIG10, VTN, VWA5A, WARS1, WNT10B, WNT6, XAF1, XDH, ZBTB42, ZFP62, ZKSCAN1, ZNF114, ZNF324B, ZNF341, ZNF395, ZNF627, ZNF695, ZNF697, ZNF841, ZNFX1
Column: 41598_2025_5435_MOESM9_ESM.xls-all_counts_SR_vs_S0_edgeR_diffe-gene_name

Paper: PMC12219856
